Paper: PMC5905668
Source: Rummagene, which extracts columns of genes from supplementary tables. Genes are given as human symbols even where the study used another organism, and not in the table's order.

Column: v1.xml-Table_1-Protein_Name_s
Genes (9): TAF15, EWSR1, PRPF19, THRAP3, THOC1, PCID2, IPMK, RBMX, BCLAF1
